Gene lists read by software from the paper's tables and supplementary files (Rummagene). Names were converted to human gene symbols, whatever the organism studied; row order is not kept.

Genes (383): CYGB LETMD1 CHFR ANKRD52 PROM1 STUM GAP43 SLC5A11 LCMT2 XKR7 STK38 ZNF629 ALPL RPH3A CTXN2 FOLH1 DPAGT1 FRAT2 PCDH15 CASP9 ERVFRD-1 SLC13A3 IGSF22 CLEC4F TPPP CLDND1 NCOA7 FAM234B TTC23 SEMA6D MARK4 TEX13B PPP4R3B ERAL1 TEX13D WNK3 GPM6B ATP6V1A ADA2 TMEM14C LAMA3 ZNF592 PGF FBXO24 LY6G5C FAM133A USP11 STARD9 GABRR1 SPRN PLEKHM1 RTL3 C3orf38 GK RGMA PPP1R12B TIFAB YTHDF1 MGAT4A SLC41A2 FAM222B CHCHD5 DOLPP1 PCDHB1 SLC39A2 SOX10 TACR1 ADAMTS15 KSR2 DGKG EBF2 MRPL42 RASA4 ATP1A4 TRIM62 FRAT1 TSPAN14 YY1AP1 DVL3 ATP6V1G2 CAMK2A ATXN7L2 RNF130 BSN VAV3 VPS53 DNAI2 PCDHA4 CHCHD3 RPS4Y1 PRSS21 CHMP7 TREH POU2F1 SLC17A7 DNASE1L3 ATP10B MORN3 MOB3B HIP1 SINHCAF ACER2 ADAM22 HLA-G ZNF516 CRKL FOXP2 MAZ ZFP91 ZIM2 DCAF12 SSTR1 CDC6 EDN2 LILRB3 USP20 RBM28 STIM1 SH3KBP1 IDH3A LILRA1 THSD4 C11orf87 EFR3B CERT1 PACC1 CNP MAP3K9 PDIK1L AKR1E2 PLAC1 VPS4A GJA1 C1orf94 KLC4 WFDC1 EPN1 GPR157 PSD4 SH3TC1 CCDC97 DNPEP ITGA10 FOSB VSX1 TBR1 PLXNA4 HNRNPUL1 CBLN3 PBX1 DDX51 RABL2B SPSB1 KLK11 NXF1 TMEM132A RUVBL2 TMEM181 ASB15 CERS5 TMEM121B MFAP5 SNRPB AK4 SLC38A7 DTNB IGLON5 NID1 COPG2 ZNF217 MAP4K2 FHIP2B UBL4B PLS3 STAC2 GAS2L2 CACNA1E GRM7 LMF1 CBL KIF21B PDZD9 GNB5 RTL5 HSPA12A HSD17B4 NLE1 PPP2R5E SAMD10 SMAD2 MEX3A ZNF222 UBXN7 RUSC2 FAM174B FGF2 PLEKHG2 STX5 ZDHHC18 GNAS SHISA7 RAP1A BCL6B DCUN1D3 GADL1 SLC4A8 GNB1L PXT1 CCDC120 DOK6 TCF7L2 TUBB4A KDM2A XPR1 MAP1B TAF15 NFATC2IP TCF3 AK9 KCNJ6 E2F4 NTRK3 ABHD16A RARG ZNF391 VPS39 LRP10 NCKAP5 IL1RAP UTP4 NFIX NOS1 CYRIB PLEC PALM EPB41L3 DISP2 ANKS3 KIFC3 ACTG2 HAL AGAP1 DAGLA TGFBI MYT1 DBH HEBP2 MPIG6B SIPA1L1 NOL8 KLHDC7B DNAH2 CASK C2CD2L RAC1 PECAM1 ANXA5 NPIPB5 FAM163A HIPK1 KIF7 KIR2DL4 NAV1 PIP4K2C SRGAP1 PSME4 KLHL21 TBC1D20 NUP98 CMTM7 SORCS2 EML3 SLC23A2 ARHGEF17 PSMD9 EPHB2 USP49 C10orf67 GABBR1 CLIP3 B4GALT3 KLHL27 GRIN2B SERPINA7 SLC35B2 HIVEP1 PSMB11 KAT7 FRMD4A TMEM201 TRMU ITPKB SLC25A35 MAP3K13 VAMP2 LILRA6 ATP2B3 KCNC4 CRX DMRTC2 ST8SIA3 SAMD4B TNIK ASTN1 PXK FOXO3 PHF8 GPI CNTFR DDIT3 EDARADD EME2 ZNF585A LILRA2 TNR ZFHX2 DENND6B SH3PXD2B ADGRB1 ERC2 LGR6 HDAC7 PGLS SPRYD4 EYA3 NAA25 GABRA3 TMEM39A ERCC6 SLC19A1 DCANP1 FBXL13 CBX5 JPH4 ABCC9 CLDN2 CCDC85C NECTIN1 ZNF773 TAL1 MED24 KMT2D RGS6 TALDO1 THRSP GJD2 NCR3LG1 ZBTB34 CSF1 B3GALT5 CEP120 CD4 RHCG KIAA1549L CELF3 G6PC3 LBH STRBP FMNL3 CWF19L2 ZDHHC19 SNW1 ADGB GFI1 VPS26C SYNGAP1 MATR3 DAB2 MEIS1 CAPN13 TIMM21 TTLL6 BLM IRF4 WDR74 CHST12 SOSTDC1 RNF121 PLBD2 GDPD5 GGNBP2 DGKK RAB25
Column: media-9.xlsx-GENE_all-Unnamed_164
Caption: the total 64 miRNAs identified, 50 had targets commonly predicted by all three software (**Supplementary Table 7**)

Genes (88): KIR2DL4 SLC25A47 E2F4 FAM120B ZNF609 DNAI2 MBD1 KLK5 SFMBT2 CHMP7 ZC3H3 RTL5 WNK3 RETREG1 SLC39A2 WASF2 DCUN1D3 SINHCAF AQP9 CTF1 GPM6B TIA1 VSX1 CELF3 GABRR2 DNAJA4 SRPK1 C1orf94 TENT4B PDE11A PGF ELP4 MXRA7 SHPRH PPP4R3B HIP1 PBX1 RUSC2 TBC1D20 NAA25 NDN TCP11L2 NFIX MRRF TUBG1 FOXO3 ALG2 ITPKB CLEC7A PSME4 LGALSL IRF4 MGAT4A DNAAF10 PKD1L2 TM2D3 NAV1 HTR3A C1orf210 CFAP418 IDH3A NTRK1 SYNGAP1 CYFIP2 CDC6 KLHL40 PLXDC1 ZNF629 TMEM14C EDN2 HECW2 BAX HCST CAMK2D SAR1B YTHDF1 DACT3 PLAC1 HSPA12A TMPRSS13 HLA-A PKHD1 SPRTN MAG MAP3K9 IL36B UNC5D RAB25
Column: media-9.xlsx-GENE_all-Unnamed_165
Caption: the total 64 miRNAs identified, 50 had targets commonly predicted by all three software (**Supplementary Table 7**)

Genes (332): ZNF850 LIMD1 CDK14 NSMCE3 TGFBR2 KCNQ2 ZNF268 DEFB112 KCNJ16 SH3PXD2B ZNF398 TRIM16 SLC46A1 MAPKAPK5 NUDT16 APH1A TSEN15 CCDC57 OBSCN SETD7 RNF121 KIAA1210 TMED4 PLA2G4A WDR26 PODXL RIN3 PCNX2 VEGFA ATP7B PSMD13 AMMECR1L MUC20 ZNF585B SEC23IP SLC38A1 RTL1 SPACA9 ADA2 DYRK1A EXTL3 GABRD IL24 SLC11A2 TRPC3 ZBTB43 TPST2 LPCAT3 PPEF2 ZNF462 LCN10 TGM2 SMIM11 TSLP CGNL1 LASP1 FBXO39 CCL18 PLXNA4 AP3S2 GNPTAB TNIK EIF4H ZNF436 ZER1 BTN3A2 THOC5 KANSL3 CATSPERG TBC1D16 NUDT5 TSLIG3B NEMF BRD2 IL36B IL1R1 CYP4F2 UBE2H CAMKK2 HECW2 MAN1C1 KCNAB3 CDH13 OPHN1 SLC37A3 TMPPE HAPSTR1 KLF7 BMERB1 PHC1 LMBR1L SPRYD4 RHCG SLC25A43 LRRC8C AUTS2 CANX MARCHF8 ESYT3 TTLL11 SLF2 MN1 TGS1 DEPDC5 BATF2 MTMR14 MTSS2 WDR35 POU2AF1 PAX8 ELAPOR1 DCAF10 IL22RA2 FASTKD2 TTC7B OR4E2 MFSD6 PATE1 IFNAR2-IL10RB CTSV KIF15 KIF6 TCOF1 FBN1 POLR1D RUFY4 TINCR CALHM5 ARHGAP32 NACC2 COQ10B RDH10 XPO4 GRAP2 SLC11A1 TLE4 ARHGAP5 PLP1 ZNF544 SHLD1 TGFBRAP1 SLFN13 DRAM2 CA12 SRD5A3 LIMCH1 CHCHD6 DCD MMP11 KLKB1 CFAP97D1 SELENOI SLC38A12 OXTR PSMG4 ZNF766 EHD3 GFOD1 ARHGEF3 PKNOX2 ADAMTSL3 PCYOX1L SCN2A ARIH2 PFAS AP3B2 COMMD9 NCAPG2 SIM2 SARM1 IRS2 WASF3 CDX2 ZBED3 SRD5A1 GNB5 SNTA1 TPP1 DIRAS2 RCAN2 NTRK2 HEMK1 PLEKHH2 FAM186B CCDC30 LRATD2 ZDHHC15 SERF2 LYLDT1 MOCS2 SLC26A6 MGLL KCND3 EVX1 DNAJA4 UBXN10 FMO5 CD180 KLHL18 ALPP SYNGAP1 RPS6KB1 NUDT17 C7orf25 SLC4A8 ANAPC7 LMOD1 CACNG5 SCO1 LRATD1 TMC6 IRGQ NBN RAP2B RAD18 ZNF471 TMEM273 SURF4 ZNF229 E4F1 GRHL1 RMDN1 CRAT ANKRD50 ALX4 CNOT2 ANKFY1 TMEM35A SLC34A2 GPX6 TTC39B AP5M1 MMP20 CIZ1 TOGARAM2 PGM3 ARHGAP4 IL10RB PROX1 GTPBP10 CEP41 ICOSLG APP SLC9D1 ANK1 CAPN13 RHBG TMOD3 CRTAP ZNF778 NTRK3 ACE ZWINT DUSP16 BUB3 ZNF629 DYNC1H1 NT5C CHML WDR19 PLAGL2 ARID1B ZNF277 ASAP1 BICDL1 CDC25A SMIM5 ZNF394 CBR4 CARM1 NQO1 BCL6 SAE1 ATXN7L1 NOS1 ITPK1 ZNF169 STK40 CHRM3 DIPK2B IFRD2 CAPRIN1 NDUFB9 FGF1 COQ7 GYPE WDR55 BCL11A SHE ZNF774 ZBTB39 CCDC88C HDAC7 PRLR CNKSR1 IDH2 ACTN2 CCNF FER1L5 CFAP410 FABP6 BTBD8 AGPAT5 TSG101 POTEC ZNF559-ZNF177 DEFB118 ZFYVE16 PACSIN3 SPOUT1 FNIP2 DNAJC24 DNPEP PSG3 PLCB1 SLC35G1 SAP130 MNT OR1I1 ACSF2 SLC22A12 ATOH8 CHRNB4 C10orf88 GABRB2 ELK4 ZC3H6 RPS19 JRK PCSK6 RASSF4 LHX9
Column: media-9.xlsx-GENE_all-Ov_miRNA_EV_56
Caption: the total 64 miRNAs identified, 50 had targets commonly predicted by all three software (**Supplementary Table 7**)

Genes (617): SNX13 RHCG TENM1 ITGA2 ENAH TNFRSF10B SNTA1 RETNLB KIF3B SLITRK5 TMEM237 RGS17 SESN3 TTC39C RPA1 ALG14 WIPF3 FABP1 CCSER1 PAK3 SRSF11 PDIK1L SOX4 SASS6 ZIC3 PRB2 CCDC66 RBBP4 ZNF681 TRIM42 MAT2A TMPPE SEC23IP PRICKLE2 RPS6KA1 KIAA1549L NTN1 DYNLL2 ARPC5 AKAP19 ADA2 CYB5D2 MPIG6B KCNQ5 BDNF GANAB SUPT16H RALGAPA1 ESYT3 LINS1 DRAM2 VWDE ANK3 DAGLA XKR4 TRIB2 ZNF471 MS4A18 GUF1 RIPK2 MXRA5 ADAM18 USP8 UBE2QL1 CNDP2 MCF2L VGLL3 ZFP92 CDR2 SGF29 GPR88 CCNL1 MRPL2 CTNND2 COL8A1 ASAP1 ZNF207 FCRL3 SPX IGDCC4 IL11 DMTF1 RARB IFT25 FZD1 ST8SIA3 KLHL31 DUSP10 TRIM66 ZNF611 SEM1 PLD2 ANKRD29 KCNJ16 ADCY10 NIBAN1 HSF5 WNT4 PLPPR5 FAM9C RPS6KB1 GYPE IFIT1 SERPINB13 ZEB2 STEAP4 CABLES1 ROR1 STUM LRATD2 NIPAL2 RFX4 ZNF609 NLGN3 CADM2 CSRNP3 STXBP5L RERE AKAP6 ACTR8 DPH6 HTR4 IL6ST KBTBD2 PLAGL2 KBTBD6 HAUS2 ZNF629 ALDH6A1 GRK7 SRSF9 RASSF10 FAR1 TTC7B CEP43 RBM18 ARPP19 NUDT17 MBNL3 SLC26A6 ZNF229 INPP5B CENPK MAP3K12 VKORC1L1 CES5A SNX1 DST CNPY1 CA10 SLC16A14 TCAF2 APP EML3 NUMA1 HACD3 RORB TXNL1 POLR1B USP13 ZNF462 PPWD1 GRAP2 SOX11 MAGI2 PPIP5K2 MIA2 FLYWCH1 SH3GLB1 ADGRL3 CALHM5 TDG PI15 PPP3R1 BRD2 MYL1 XPNPEP3 NCAPG KCNK10 IL17RE FNIP2 ANKFY1 TSHR CAMK2G NR2F2 HECW2 ABCC3 MBOAT7 FASTKD3 ABCA8 SLC25A20 ZNF398 FEM1B PSMC6 ZNF646 CYP24A1 SHISA7 ACYP2 FBXO22 KIF6 PKP4 KCNH5 ACVR1B LNPEP NUDCD1 CACNA1A CEPT1 LETM2 PCSK6 KRTAP8-1 FAM107A ADAMTS10 MOCS2 BLMH NPNT MMP20 TAF4B FERMT1 MTAP LRP6 CDH8 MIX23 IFNA5 C1orf141 SLC25A46 WWTR1 NEK2 ZNF236 TRMT13 PSMD2 DIRAS2 PDE5A VPS39 HEMK1 FZD4 ZC3H6 PTCD2 CNNM1 ITSN1 SAMD4B SCN4B IDNK LCOR PLVAP PUS7L PLA2G4A DCAF10 MKLN1 DCD BID SMARCD3 GIN1 VPS50 PPM1L CRABP1 TMEM167A ITGA1 KCNN3 PLP1 TMEM41B SEPTIN7 PTBP3 FAM25G PIGR TCEA2 CST3 SNURF FBXO30 CREBRF SLC23A2 CARS1 CCDC30 ANK1 PTPRG TRAPPC6B ANKRD36B MYO5C EXPH5 DPP6 NEBL RPGRIP1L CYSLTR1 SHPRH C7orf25 GK RPGRIP1 PPP2R2A IGFBP5 NRIP1 PSME4 SMAD2 SGMS1 MARK1 TMEM242 USP25 PAIP2B GLRX2 HAT1 CD200R1 CSF2RA ATXN7 FAT1 ILDR2 RHBG SEPTIN11 NEK11 WDFY3 HSPA1L MTMR14 LGI2 SLC30A7 PCNP TGIF1 CDH17 TGM2 PCYOX1L ZNF585B NOMO3 DNAJC13 NUDT4 LRRC8C CAMKK2 PCDHB13 ENKUR TLK2 PGPEP1L NPR3 AXIN2 ZNF436 TERF1 QDPR OSBPL8 LSM11 ARHGAP5 ZNF761 DLG2 ANKRD39 PCDHA10 HAPSTR1 UBE2B ANTXR2 C11orf87 MAT2B SEMA4F NFIB TLL1 GRIA2 RIMS1 SCIN MOSPD2 KCNA1 SP3 MMS19 FLNA EDRF1 RCAN2 GNAI3 KIDINS220 RNF212 PRLR CHP1 CCDC57 STAG1 CLIP4 DHX30 LYSMD4 KIF15 SPTBN2 DCX RPS6KA5 PIEZO2 MAP7D3 GPX5 CFAP97D1 IFT122 FAM25A LONP2 KLF7 NAP1L5 CEP41 USF1 HSFY2 ZDHHC22 KCNAB3 ZFYVE26 NDUFS8 ARHGAP42 UPB1 YBX2 DNM3 TMEM182 CPLX2 IPO9 EYA3 TRIB3 ZNF652 SSBP2 KLHL2 WLS UBXN2A NACC2 DDHD1 CYP4F2 TLE4 RUFY4 PPEF2 PPIP5K1 PPARG CACNA2D1 SENP6 CRTAM TRIM68 PXDN IRS2 LYLDT1 SLC2A14 SYT6 DOCK2 RNF150 RASSF2 ELF1 TLR4 SLC14A2 BBS1 ALG10 PHF6 NEDD4L LECT2 CYP4F3 SIM1 MR1 TMOD3 HPS5 CXADR KCND3 CAV1 MAP4K4 SLC4A10 MGAT4C ADAT2 LY75 PLCL1 PNMA2 MAPRE1 OPHN1 PTPRZ1 TIMM23B PSME3 SNED1 FBXO28 LUC7L CCT3 GOLGB1 SOCS7 DMAC2L CIDEA TSHZ1 FAM76A CEMIP2 ZNF277 LARP1 INTS14 DTNBP1 DOCK9 GTF2H2C FGF1 RBM46 CCDC188 GPR171 KCNA5 SKIL PPFIA1 CDK20 KCMF1 SIK3 JAK3 CNOT6L SYNGAP1 CRTAP BMP1 ELAVL1 TOM1 FNDC9 FAM111B TOGARAM1 NAV1 IFI44L WNT2 ASCC3 DLGAP2 EIF1AX UVRAG KCNB1 PRELID1 SLC28A3 CYFIP2 WDR31 SPRYD4 KIF21B DCN WDR26 CDC25A ZNF614 PIGA PLEKHA3 GOLGA3 UBXN7 BMPR2 PDE8A CXorf66 PDGFRA SLC25A43 MANEA VPS52 TBL1XR1 DPH3 PODXL IL24 LIMCH1 MAF E2F3 CXCL12 RASGEF1B TOP3B ZNF24 SLC16A10 PRB3 ATXN7L2 ARID1A TP53BP2 METTL15 CCL18 ZNF549 CCDC73 NR6A1 TSNAX IGSF11 RNASE4 MCHR2 HBS1L PABIR3 FGF14 CAGE1 AQR PRR27 CCDC122 SF3B3 TMEM35A ATP2B4 CCDC7 RNF182 STK17B ADAMTS12 RAD51D ARHGEF15 BRWD3 CDK8 TENT4A GPATCH11 HACE1 MCOLN2 GOSR1 LRSAM1 DCDC2 ACACA SAP18 CEACAM3 ANP32E OTUD3 RAB22A CREBL2 KLK13 ZNF283 SRP19 FOSL2 KCNS2 PCDH18 ZNF572 RGS7BP IL22RA2 NFKBIE RAB10 GMFB EFCAB14 PIKFYVE PAX8 PRB1 DCLRE1C LEPROTL1 DNAJC3 CDH13 SLIT1 STK32B FAM76B ERAP1 CYP2R1 ZNF81 SECISBP2 NTRK3 BICDL1 MAPKBP1 ZNF292 APH1A SNAP25 STS NFE2L1 SESTD1 THAP12 ZNF704 ERICH1 KIAA1671 LIMD1 HIPK2 ATP10D LAX1 NPIPB12 MAGEB16
Column: media-9.xlsx-GENE_all-Unnamed_167
Caption: the total 64 miRNAs identified, 50 had targets commonly predicted by all three software (**Supplementary Table 7**)

Genes (124): DYRK1A ENKUR KRTAP8-1 KCNA5 LECT2 GUCY1A1 ITPKC TMEM182 ARHGEF15 ARPP19 PIK3R3 IGSF11 PLEKHA3 BDNF FOSL2 KRT222 PRR4 SKIL ZNF236 PPFIA1 STKLD1 HACD3 MPIG6B COL14A1 GPX5 KCNK6 ATP2B4 KCNH5 ADCYAP1 STN1 SSBP3 CHORDC1 CYFIP2 BID RNF182 IFIT1 SLC23A2 ARHGAP26 YBX2 ALG10 RAB10 ENAH PRB3 TRMT13 UBXN7 CDH17 TLK2 MEI4 NEK2 CORO1C MXRA5 ZNF704 OPHN1 PEDS1-UBE2V1 CYSLTR1 LRSAM1 SYT12 IGDCC4 SORD GJB2 SEMA4F PHF6 DNM3 IL22RA2 CACNA1A ADAM12 LCOR ADAT2 SHISA7 FZD4 RPA1 NSD2 GPR88 PRB1 PAX8 CSF2RA IPO9 RIPK2 IL24 UBE2QL1 ZEB2 PRKG1 SUPT16H MPZ APP CHP1 ZFR KIF3B CYP4F2 KIAA1671 MIX23 IFI44L KCNH8 GLUL CYP24A1 PLPPR5 TOX3 KIF15 KIAA1549L SERF2 CFAP418 NFIB RAB22A HEMK1 UBE2V1 CCDC88A DNAJC24 PRB2 PLCL1 LGI2 CPLX2 SNAP25 GOT1 CACNA2D1 MIA2 RARB APH1A TCAF2 TSHZ1 CXADR TXNL4A NEDD4L TEAD1 TMEM41B
Column: media-9.xlsx-GENE_all-Unnamed_168
Caption: the total 64 miRNAs identified, 50 had targets commonly predicted by all three software (**Supplementary Table 7**)

Genes (362): ONECUT3 TMBIM4 CFAP298-TCP10L ZBTB20 SV2B SRL PIGT CLPB VPS35 PEDS1 CPT1A ZNF568 RAB3D POLH SUPT7L FAM222A RAD9B USHBP1 SUGT1 NAAA NEO1 KY TOR1AIP2 ZNF141 YIPF4 ELOC ALDH7A1 ABI2 RELB SLC33A1 PFN2 DEK MSANTD7 RRBP1 SCAND3 CDKAL1 RAB37 ZNF562 SLC38A11 SMARCA5 RPP14 C15orf40 ALDH1L2 GXYLT1 MEIS3 USP28 THAP9 OR7D4 CCDC85C ATP6V1H ATP6AP1 SNRPD1 CACUL1 PEX26 NOTO GBP6 TRMT9B ADGRV1 HACD4 ADAM19 CHST12 SLC25A16 SUMO2 MYO19 MEGF10 MRPS17 ZBTB37 TBCD GREB1 STAT2 ATP8B3 BACH2 ARID3A N4BP2L2 SLC4A10 SEMA6D OR5A1 CEP63 KIN AP3B2 ARFIP1 MPPED2 OAZ3 KLHL18 HAPSTR1 SV2C TBL1X GNL3L DGKA OR1I1 DLG2 TEP1 C18orf32 SKIL PPM1K VCL AKAP13 WBP1L SPN ZNF287 ATP2A2 ARIH1 ATM GEMIN6 MMD RNF207 UBOX5 UVSSA SUDS3 MPLKIP FKBP6 XRRA1 TRAF3IP2 NKAP PSMF1 CFLAR OPA3 SKIC3 MDM2 CAMK2D MUC21 ICAM1 ZFP64 VWA2 VMA21 SLC68A1 PUS7L RNF8 PRKAG2 FEZ1 MAN1C1 CIITA CYP4V2 APIP EBF1 FOXL2NB ZNF383 ZNF385C AMACR FANCF ZNF461 ZNF345 DCP2 GPR157 AXL SLC35E3 SCN3B LILRA2 PTGR3 TMEM119 CPSF2 KLHL11 CD180 ILDR2 CUL4A TSPAN14 NEK8 CEP89 ZFP37 EIF5A2 EVC2 HTR3B ARL10 RNF115 LOC400499 DPPA4 FXR1 MAVS TNFRSF10B CDC5L SRGAP1 TFPI PIN4 CYCS METTL2A ZNF233 WDR33 LSM8 SFXN2 ZBTB25 RPGRIP1L METTL16 TECPR2 CDH1 PCCB IL17RA DKK3 NUDT4 MDGA1 LMTK1 NABP1 HPSE OR10A2 AP3S2 PHLDB2 TIGAR PNMA2 SH3BP2 SNX19 EXOSC6 CUL1 TAF8 ZNF532 SFMBT2 MS4A10 CCDC80 ZBTB8B CFAP299 SH3PXD2A PNMA8C GPR78 MEFV ALG14 GABPB2 TXNDC15 DEUP1 PARN IGSF6 ZNF714 FILIP1 TMEM170A ZNF813 PIK3CD C17orf75 MRPL42 GCNT3 APOBEC3F BCKDHB NAA15 TKT TJP2 CERT1 EPN2 WDR31 ZIK1 FBN1 OR6J1 RUFY3 HNF1A MXD1 PRRG4 MED28 MAPK13 TIAL1 ZBTB8A KATNAL1 SAXO1 MRPL35 LRRK1 TRAK2 DSTN ASB6 POLR2D SLC25A34 ARHGAP30 RRP15 SLC38A9 HAPLN4 FAM227A LRRC74A IKZF3 EGF TNFSF9 TOR1B SLITRK5 CDC42 ZC3H6 SGK1 AP5S1 C1QTNF6 HIGD1B KIAA1958 LIG3 AP4E1 ZC3H12D TRAPPC8 KCNC4 HELB OTUD7B PLEKHG3 ADAMTSL5 DRD5 SSH1 ADD2 NTNG2 CYP20A1 ZNF382 ORAI2 GOLPH3L SMN2 RADIL ARL8B HAUS3 KAT7 MRPS16 KCNE4 BMP8A RBM47 PRPF38B NIPSNAP2 RNF44 HP1BP3 ZNF557 SLC7A9 ZKSCAN5 ZNF583 PCDHB2 SPTLC1 UGDH GM2A NUGGC CRIPT ZNF417 ZNF621 KIAA1755 ARPIN-AP3S2 GIPR SEC63 PTBP3 PCDHB13 FAM219A USP13 DCAF12L2 ATP1B2 CCL22 SP3 LPCAT2 TMEM135 NT5DC3 LRRC28 PNO1 ZNF497 TMEM174 TMEM239 METTL2B GPI CCDC50 NICN1 ATL3 TNR SH2B3 CYP2C19 ARPP19 TMEM53 NPAP1 ERGIC2 HAS2 TASOR C20orf203 PUS7 MCF2L ZNF415 ABTB3 HYCC2 PARD6B CFAP263 SLC24A2 TAF1 GNAI1 GDPGP1 IFT38 CA6
Column: media-9.xlsx-GENE_all-Ov_miRNA_EV_57
Caption: the total 64 miRNAs identified, 50 had targets commonly predicted by all three software (**Supplementary Table 7**)

Genes (820): SYNJ1 SEC24A VPS54 UBE2Z G3BP2 TENT2 MMD VEZT N4BP2 YIPF4 BTG2 APLF MED28 NSMAF ZHX1 UBASH3B SFXN1 ARMC1 ADAM19 DDX3X CTTNBP2 CAMK1D ESRP1 RBFOX1 TENT4B PAPOLA RGL1 FHIP2A PPP1R9A DCUN1D4 C5orf24 SGK3 ADRB1 PWWP2A GAP43 KBTBD8 CAND1 ITPRID2 SLC9A2 NAA25 PSPN PEAK1 ERBIN TLE1 PTGER4 JPH2 ARID5B SNN ZNF287 POU2F1 ATL3 NPNT DBT ATRX GAA ATOX1 PIAS4 SNAP91 KCNA2 ZNF615 DNAJB12 NFIX KLHL14 DSCAML1 WDFY3 PDSS2 P2RY13 HES2 MEGF10 DAB2IP TNFRSF10B NKX2-4 CCDC85C DENND4B CA6 LOC400499 CASD1 KIF5B GATA2 NF2 PALS2 ENPP3 SLC39A8 ZNF469 HOXD10 DNAJC2 PLD1 ZNF654 P3H3 CASP9 TRIM6 HIPK3 IRS2 HHIP CAPRIN2 RNF141 PPP1R37 RAB8B RNF2 CNNM4 PDGFRA MS4A2 YWHAH ABCA1 LATS2 SSH1 PLEKHG3 INSIG1 PLPPR4 TRAK2 GPD2 PPARG ADAMTSL1 ATP2A2 ROBO2 NPTN HNRNPA3 PCDH20 PARD3B SERTAD2 KLF2 ARHGAP5 NECAP1 FMR1 RASSF3 LYST BSN NRF1 DOCK5 FAM227A ADAMTSL3 TM2D2 CFLAR FAM135A FST USP34 COL27A1 CUX1 NAAA PDZD8 THOC1 PITPNA CALN1 C4orf54 GIT2 SIM1 MINAR1 PMEPA1 MIER3 RBM47 PNISR PLEKHH2 EDEM1 APH1B ARL5B PIK3CA SH3D19 CNKSR3 SFMBT2 FASLG CCNYL1 FRYL AFF1 GRHL1 USP45 BTLA REST B3GALT2 SLC30A7 NEFM LMNB1 ASB7 DNAJC30 TBC1D12 NIPAL1 TAF8 ABI2 MORC3 ITGA5 ZNF184 C21orf91 PER2 MSRB3 HAND1 PTAR1 GID4 WASL ATXN7 PTPRO HAS3 PLEKHB2 CBFA2T3 MBD2 TTC39B SEMA3A SOCS6 KCNN3 TMEM229A SMAD7 RNF44 PLEKHA1 FAM133B DDHD2 CDK5R1 SH3PXD2A HBS1L DCT DOCK9 ROBO1 STS NUTF2 LANCL3 GOLGA4 ARIH1 CNTN4 ACADL DDX3Y ARHGEF10 GSTM2 PIK3AP1 FZD10 PLXDC2 CCDC186 ZNF189 FILIP1 NFAT5 MBLAC2 FOSL2 SPRYD4 MLLT10 SLC5A7 COL1A2 GOLGA3 MFSD1 LRRC69 NEFL CXXC4 ADGRA3 ITGB6 FNIP1 KYNU TMBIM4 OR7E24 ESCO1 MYO5A DPY30 SOX4 LGI2 IBSP SOSTDC1 CHST1 ANP32E CACNA1C SKOR1 PHLPP2 NKX2-3 MAP3K20 USP44 MEF2D CSMD1 LRRC1 BRAF TRPM3 HLA-F ITGAV IKZF4 VPS36 PDS5B TRAF3 SLC6A1 PTPN14 EIF1 PTEN AURKA PDZD2 ARID1B RBPMS MRPL17 CXXC5 ZNF230 HELB KIAA1671 BPY2 BAZ2B KMO TPCN1 RBM27 MTMR9 BMAL2 CENPP FGF13 SATB2 MYH9 LIN28B GUCY1A1 CHMP7 DCLK1 PIP5K1C BLTP1 PURA HDAC9 EXOC5 RGS17 PIKFYVE SIK1 SOCS5 TMEM232 AHCYL1 TULP4 UST MYNN S1PR1 GPR180 CPEB3 FIGN SLFN5 TXNL1 EIF2A MTDH KPNA5 GNAQ ZNF562 COG3 LRP1B RBPJ SMAD2 GOLGA8A PEX26 CRTAM CILK1 TTLL7 FHL2 STYX SLC25A16 TNRC6B KLHL29 DPP10 DMRT1 MAP4K5 DOCK11 MAVS FXR1 PRDM16 MYCBP2 VSIG10 SYN2 OTUD4 TMT1A MAP2K4 DMXL1 PHTF2 KIDINS220 CACNA1I UBE2W ZNF827 BICRAL RAG1 LOC102724428 ZNF644 LRRC8B NFIA VASH2 CREB5 ZBTB10 PPP1R13B MMP16 CEP57 NUP43 SLC16A14 OAZ3 CCNJL NLK GRM7 CPSF6 ADD2 GRID2 BCL11B PCDHB13 AFF3 GPR137C CD69 KIFBP ELOVL4 TENT4A DEUP1 FOXP1 SLC4A10 FRS2 SGPP1 IFNAR2 TOB1 MAP1B RSBN1 ITPR1 CHST12 EFEMP1 AARS1 ACOX1 ZNF486 DCC NAGA TPPP DNAJC27 BMPR2 JMY LMBR1L ADM OTUD3 RBFOX2 APPL1 MYT1L DSC2 NEFH SRPRA FAM81A IDH1 CLCN5 CES5A ACTC1 HAS2 ZEB2 TENT5A PDE8A ZFP37 PITPNC1 NOVA1 CHKA NRXN1 ZNF721 TBX15 AP1AR SNAI2 TMEM74 KLRF1 GOLGA1 DIAPH2 FMN2 ZNF492 FAM20C DUSP10 EPG5 SGK1 BCAT1 PDGFD JOSD1 SLC6A14 KLHL15 ANKRD13C ANKIB1 CHRM2 BAHCC1 SCUBE3 GCNT3 ITGB3 EXOSC6 ERCC6 SLC9A1 FBXO47 CEP41 TSC1 FNBP4 DKK3 CSMD3 DYNLT5 TGIF1 NAA30 CPEB2 ADAM10 NEK7 FCHO2 MYH3 RASAL2 MOB3A MFHAS1 CPEB4 TMEM255A ZNF597 STX16 TECPR2 RIC1 ZNF804A MRPS17 MCOLN2 ARHGAP31 CLDN11 MOSMO FAM110B BCL11A ANKRD44 CD2AP ZNF512B CDK13 SLC7A11 MRPL42 AGO3 FNDC3B SLC17A6 REXO1 FRMPD3 CBLN4 MTF2 KSR2 POLK MOCS2 DMRTC1B XYLT2 FBXO33 IQGAP2 NAB1 TMF1 PCDH9 KCNA1 ZNF616 ZNF431 VENTX IFNAR2-IL10RB IFT70A MYO1B HIPK1 KCNJ16 RAB14 HCN2 C2orf69 RAB3C XPNPEP3 ASAP1 ARHGEF17 KLF4 CFAP263 FKBP1A HERPUD2 UCHL5 NFIB LHFPL2 GLYR1 TCF21 GPBP1L1 GDF11 NR4A3 EVX2 SERTAD3 SLC24A3 POLR2J3 GNG11 INSL4 SELENOT SMARCA2 RAB23 ABLIM2 KAT2B TBL1XR1 C9orf85 SBNO1 DLGAP2 KCTD16 ANO3 RANBP9 NPTX1 CACNA2D1 PCMTD1 PIP4K2C PGAM1 ASB5 DSTYK LRCH1 TMX4 CNEP1R1 CADM2 FAM24A ESRRG SHOX RNF150 INSYN2A RFX1 CDCA7L SEL1L3 ZFC3H1 ZNF430 SACK1F SESN3 LIN54 DCN ZNF773 RORA RBPMS2 RAP1B RNF38 CHRM5 TMEM87A RNF4 RNF11 CUL3 CEP20 RRN3 TEF ZNF264 MDM2 SASH1 PCDH7 CCSER2 HAND2 TMEM154 FAM110C TAGAP CCNC SLC12A5 NFYC SLC9A7 HNF1B WWP2 FBXW7 CCNE2 ARL10 MIA3 ATP13A4 MAN2A1 NSF PCDH11X SCAF11 CCDC144A TRAM2 SLITRK5 DYRK1A SDC2 FNIP2 HECW1 APIP KMT5B TOR1AIP2 ARRDC3 RABGAP1L KCNC4 CD180 SYN3 AXL SLC52A1 MRTFB TNKS NHLRC2 SLC16A10 DNTTIP2 CDKL5 PPP1R12A SLC38A11 BCL2L11 EVI5 ASTN1 MAST4 LURAP1L GPR158 ERGIC2 CAMK2A GSK3B UPF2 TAFA1 COL12A1 CACUL1 WNT5A FOXN2 LMO4 ATP7A MPZL2 TCF4 SCRG1 SETD2 PFKM AGO2 CD59 PRDM13 RUNX1T1 C2CD4C MRS2 CDK14 PPCS GREB1L E2F3 EIF4E DUSP5 CCNG1 BPY2C PIGA NEURL4 SPOCK2 ASPN ZBTB37 CNIH1 JADE1 SCN8A FRZB EXOC3 DMRTC1 GRAMD2B DPPA4 CDKN1C DNAJB9 KCNK10 SSBP2 CCT6A PAPOLB DAAM1 ABHD13 NRG1 CIC PDE10A A1CF LDLRAD4 ITSN2 SLC30A4 IFIT2 GFPT2 PTPRJ RPE65 STK39 RGS22 ALKAL2 EIF5B VAX1 SLC4A8 PITPNM2 HYCC2 GRIA3 CDK16 CDC27 TEX2 MARK1 COPS2 SLX4 BPY2B SF1 PKP4 TMEM242 PTPRD RNF180 PLCB1 NCOA6 PTPRG NIBAN1 DIPK1C APPL2 RXRB TAF1 ZFHX3 SIK3 RNF217 ZNF41 TMOD2 ZNF521 GHR SIK2 NAA35 HAPSTR1 ST6GAL2 ZC2HC1A TMEM200C PCDH11Y CHST7 FAAH2 PDCD6IP RAD21 FRY MBNL3 NEGR1 LUZP1 WRNIP1 SMIM11 DACT1 NOX4 AP5S1 ZNF813 ZFYVE21 NIPBL KY OSGIN2 ZNF530 MOAP1 STRN3 FUT9 CCN3 TMC8 PIK3CB ONECUT2 C7orf25 ZBTB40 SVIP FAR1 PALLD CEP350 DYNLT3 FLRT2 ZNF253 ATXN1 IRF1 PPP1R12C TMEM143 RGS3 PAX9 GATA6 ZNF224 EGR2 SUDS3 TRIM33 TMTC4 MARCHF8 TOB2 MYLIP ZNF711 DYRK2 PTF1A GRAMD1B EFR3A BSDC1 IGFBP7 SNAPC1 TMPRSS11B PIK3R3 SLC2A14 ADCY3 PAX3 TMEM267 EPS8
Column: media-9.xlsx-GENE_all-Unnamed_170
Caption: the total 64 miRNAs identified, 50 had targets commonly predicted by all three software (**Supplementary Table 7**)

Genes (594): RGS3 ELK4 ITPRID2 DCX PLXDC2 CDC42 KLHL11 ZNF385D REV3L PCDH11X PRKAR2B NSMF PLCL2 GOLGA8M C8orf44-SGK3 ADAM10 MINAR1 DNAAF9 SETD5 RAB14 YIPF4 TPPP SOX11 FMR1 EVI5 OXSR1 NSMAF KCNA1 P3H3 RORA LYST GTF2A1 GOLGA4 GLYR1 AGO3 DNAJB12 MGST1 PPP1R12A DUSP10 POLK NR4A3 EPG5 ITGA5 ITGA8 GRIP2 RNF44 PTGES2 FNIP1 EPC2 COL27A1 TENT4A NEFH AADACL3 JMY ANO8 ANKRD44 BSDC1 ZC2HC1A PDE10A ADAM19 MPP7 CDH10 NPAS3 GOLGA8J ARHGEF17 NPC1 NFIB OTUD3 ITGAV ZNF24 LRRC38 PER2 SPMIP1 PPCS PAPSS2 ZNF224 CALN1 ATP2B4 UBE2Z SLC38A2 MIER1 FBN1 XYLT2 DAAM1 TOB2 MTFMT NOVA1 TULP4 RUNX1T1 TBC1D12 PCYT1B LONRF3 RNF180 NEDD4L MED19 FOXN2 FAM24A IBTK HIPK1 BCL11A ZNF804A ATXN3 ADAM23 GRM7 COG3 ZNF532 ATP2A2 LRRC1 SERTAD3 SLC52A1 PTPRO USP45 EGR2 SLC39A8 KCNK10 SYN2 PRSS12 PBLD B3GALT2 DYRK2 MSR1 ANGPTL2 BCAT2 DTX2 FAM20C TTC9 PIK3CA STX17 SLC7A11 RGL1 PTEN SIM2 CHST7 NCKAP5 ITPR1 PNISR CFAP263 ARMC1 OSBPL5 NOTCH1 FAM133B MFF ATG14 ZNF230 SPRYD4 TPCN1 ARRDC3 ELOVL4 APPL1 ZNF521 ARK2N C21orf91 SCN8A RBM27 PDZD2 SGK3 SELENOT CD69 AFF1 APBB2 RGS17 ST6GAL2 RNF4 KLHDC10 TOB1 EDEM1 C11orf24 DBT IL36B SPTBN4 MAP1B PTGER4 ROBO2 PIK3AP1 ABHD13 ARRDC4 NFYC CBFA2T3 CSMD3 EDEM3 PAXBP1 CTTNBP2 AZIN1 MYH9 TGIF1 SLC12A5 PDS5B CADM2 SIK1 BTG1 GPR137C SLC9A7 ARF1 GOLGA7 HS3ST5 REST PLEKHB2 TECPR2 REXO1 ZDHHC5 PCOLCE2 FKBP1A CDKL5 CHMP7 GPR158 ALKAL2 PLEKHM1 DSC2 BTG2 SLC25A36 NIPAL1 PDXDC1 GLRA1 TMEM267 NEFM IRS2 LATS2 TACC2 CIC FASLG HIVEP1 ROBO1 SERINC5 HBS1L NCAPH2 ATRX C19orf12 MYLIP GALNT7 COL19A1 OTUD4 SMURF1 RBM47 FBXO33 NFIA RIC1 CPNE8 SLC4A8 SERTAD2 GOLGA3 KBTBD8 STYX DPP10 NPNT RABGAP1L HERPUD2 JOSD1 ESRP1 NIPBL KLF2 PIKFYVE LPP SSBP2 SNX13 PAX3 LOC102724428 PTAR1 PTF1A PPP1R12C MMD RFX1 GOLGA8R RNF141 ELOA G3BP2 FXR1 ZNF280D ADM KLHL15 UBE2W MAN1A1 DMXL1 ANP32E SGK1 MAP3K20 ADCY3 TBL1XR1 SOCS5 IBSP ATP6V1B2 NUFIP2 DDX3X MYO1B ARHGAP24 AIDA RAB3C DDX3Y PAX9 PLEKHA1 PTPRK KLF8 RPS6KA4 ATXN1 LUZP1 TRIM36 HAND1 TCF21 ZFC3H1 TRIP13 RIMS2 CHRM5 PEAK1 LRCH1 C6orf62 SCAF11 FHIP1B ITM2B GFPT2 PCGF3 SRPRA DENND4B ASB7 VWA5B2 PALLD MBOAT2 RAB23 GRHL1 NEO1 RSBN1 ZEB2 CXXC4 PGBD2 IDH1 FZD10 SYNPO2 GPR180 AXDND1 MCOLN2 BSN ASPH AFF4 ZNF721 SOCS6 ACOX1 CHKA WDR81 INSIG1 PHTF2 DNAJB9 MAN2A1 SCRG1 SLC30A7 NKX2-4 CELF2 BAZ2B PITPNA NFYB NRK ZFYVE21 FNBP4 E2F3 MIA3 FMN2 FAAH2 FAM110B SLC25A16 HYCC2 ANKRD12 MS4A2 ZFAND1 NOX4 CPEB4 RPL15 RNF11 TSC1 EFR3B PITPNM2 EXOC5 GPC6 GLCE SLC32A1 CNIH1 PSMD14 BCL2L11 MAGEC2 RBPMS2 LMBR1L ARPC2 PCDH7 BMPR2 NSF ARID1B MAPK8 AFF3 BAHCC1 TET2 GRAMD2B CCDC186 FAM135A CEP41 PIK3R3 CDCA7L SEC31B FCHO2 SLC24A3 DOCK5 RAP1B SLC17A6 HNF1B MORC3 TWF1 SPOCK2 UCHL5 DOCK9 SLX4 SLC10A7 CCSER2 IFIT2 BLTP1 HIPK3 MTMR9 CUX1 ERGIC2 SH3PXD2A SCAI HAS3 TRAK2 CBLN4 DNAJC30 FBXO28 GATAD2B PTPRJ NECAP1 NKX2-3 GOLGA1 ASPN KIF5B SKI SEMA3A ITGA6 KLHL29 ATP7A GATA2 WWP2 CHCHD10 DENND1B GOLGA8O PIK3CB FNIP2 SPRR2E GID4 LHFPL2 MPP1 CD2AP BCL11B PHLPP2 SNAP91 MAST4 SCN3A CXCL5 MFHAS1 GNAQ ANKRD28 DSTYK CACNA1I GATA6 CHST1 RNF38 TMF1 SLC25A32 CLDN11 FRY IQGAP2 ADAMTSL3 MEF2D MOAP1 KLF4 KMT5B MICU1 ADAMTSL1 SFXN1 USP28 MTF1 MMP10 TMEM229A RHPN2 PAPOLA TBC1D8 PDZD8 COL5A1 DPF3 NRG1 DUS2 TRIO XPNPEP3 ZFHX4 SCUBE3 SESN3 ANKIB1 PCDH11Y TEX2 ZNF595 WASL CDK16 NUP43 KAT2B PUS7 TEF LDLRAD4 GIT2 RPL9 RAD21 CNEP1R1 CLCN5 PTPN14 FNDC3B HCN2 DUSP6 TCFL5 EPS8 PIP5K1C RBPJ CPEB2 PTPRD ZNF287 PCMTD1 PRKCE USP36 FAM81A MAP7D3 MCL1 TEAD1 CCNC COX20 ZNF827 DSCAML1 SNN NF2 MYO5A GNPDA2 TWIST1 PPP1R37 TTC17 PAXIP1 SH3D19 HECW1 SGPP1 UBXN4 TNPO1 PPARGC1B COL1A2 IKZF2 VPS4B PHF3 DUSP5 DPY30 SYNJ1 LIN54 GPBP1L1 UGP2 FBXW7 PKDCC TPBGL CCNJL EZH2 UBASH3B HAND2 CPEB3 PIAS4 SLC9A1 EOMES GRIA1 SNAPC1 C5orf24 LIMCH1 PLEKHG3 QSER1 LATS1 FHIP2A MYCBP2 GOLGA8A RAB8B ACTC1 CASD1 STRN3 SOX4 RANBP9 KLHL14 KLF6 DCAF6 NHLH2 ADRB1 SBNO1 FHL2 TAGAP NEFL EFR3A CCNE2 FOSL2 GRID2 SOSTDC1 MAP2K4 TMEM255A TMEM87A
Column: media-9.xlsx-GENE_all-Unnamed_171
Caption: the total 64 miRNAs identified, 50 had targets commonly predicted by all three software (**Supplementary Table 7**)

Genes (23): ARSB USP32 BTRC SNX6 LRRC57 RAC2 SLC35D2 CD59 ODF4 RAD54L2 BEAN1 USP6 COL12A1 ARHGAP12 OLR1 HS1BP3 DDX53 SPAAR RGSL1 DCN DGUOK ATXN3 ACBD5
Column: media-9.xlsx-GENE_all-Ov_miRNA_EV_58
Caption: the total 64 miRNAs identified, 50 had targets commonly predicted by all three software (**Supplementary Table 7**)

Paper: PMC10245807 (part 17 of 20)
